Source: Rummagene, which extracts columns of genes from supplementary tables. Genes are given as human symbols even where the study used another organism, and not in the table's order.

Genes (7): DIO3, CENPX, UBA7, MAB21L3, ACKR2, USE1, DIO2
Column: main.nxml--Case
Caption: The details of the conditions of all the simulations carried out are given in **Table 3**  Scheme of the scalar transient simulationsD1D2D3D4D5D6D7D8D9D10D11D12

Paper: PMC6140831
